Source: Rummagene, which extracts columns of genes from supplementary tables. Genes are given as human symbols even where the study used another organism, and not in the table's order.

Genes (25): DUSP4, PTPMT1, AXIN1, NFE2L2, PSTK, LRP8, SGO1, DOCK1, GRIN1, PTEN, LAPTM5, HK1, LATS2, AXL, PDHA1, NSD1, KEAP1, PHGDH, HGF, ADAMTSL3, CXCR4, TP53, EGFR, CTNNB1, NCAPG
Column: OncolRes-32-44473.nxml-Table_1-Gene_target_symbol

Paper: PMC10865741
